Paper: PMC2671988
Source: Rummagene, which extracts columns of genes from supplementary tables. Genes are given as human symbols even where the study used another organism, and not in the table's order.

Column: ddp092.nxml--MLPA_probe
Caption: determine whether the novel rearrangements were inherited or de novo, we then targeted these 2**1**  Description of the confirmed CNVs affecting each of the 12 patients with ASD, including the BAC ID, chromosomal location, size, CNV type, validation methods and gene contentKIAA0564TRAM1L1PIP5K3GRM8NAPGPIK3R4DLG2AGXT2L2SUSD4PIK3CB
Genes (10): PHYKPL, TRAM1L1, PIKFYVE, PIK3CB, PIK3R4, DLG2, VWA8, NAPG, SUSD4, GRM8

Column: ddp092_ddp092_Tables.xls-Supplemental_table_1a-MLPA_Probe; ddp092_ddp092_Tables.xls-Supplemental_table_6-Target_Gene
Caption: [Supplementary Data]
Genes (14): PSMD3, PIK3CB, PHYKPL, AUTS2, PIK3R4, PIKFYVE, GRM8, NAPG, PER3, PDCD4, SUSD4, DLG2, VWA8, LCOR

Column: ddp092_ddp092_Tables.xls-Supplemental_table_2-Genes
Caption: [Supplementary Data]
Genes (16): GRM8, NHP2, N4BP3, TRAM1L1, AK2, APCDD1, DLG2, PRSS12, NDST3, NAPG, GMCL2, PHYKPL, IDH1, RMND5B, HNRNPAB, RNF19B
